Paper: PMC11066633
Source: Rummagene, which extracts columns of genes from supplementary tables. Genes are given as human symbols even where the study used another organism, and not in the table's order.

Column: main.nxml-Table_4-Cell_type
Genes (11): BCL6 CCR8 CD7 CD80 CD86 CTLA4 DCX ICOS MPO STIM1 THBD
